Gene lists read by software from the paper's tables and supplementary files (Rummagene). Names were converted to human gene symbols, whatever the organism studied; row order is not kept.

Genes (137): AFP, AIFM2, APAF1, APC, ARID3A, ATF3, BAK1, BAX, BBC3, BCL2, BCL2A1, BCL2L1, BCL2L14, BCL2L2, BCL6, BDKRB2, BID, BNIP3L, BTG2, CARM1, CASP1, CASP10, CASP6, CAV1, CCNB1, CCNG1, CCNK, CD82, CDKN1A, CEBPZ, COL18A1, COP1, CREBBP, CSE1L, CTSD, CX3CL1, DDB2, DDIT4, DDX5, DGCR8, DKK1, DROSHA, DUSP1, DUSP5, E2F1, E2F2, E2F3, EDN2, EGFR, EP300, EPHA2, FAS, FDXR, FOXA1, GADD45A, GDF15, GPX1, HDAC2, HGF, HIC1, HTT, IGFBP3, IRF5, JMY, JUN, KAT2A, LIF, MAP4K4, MCL1, MDM2, MET, MLH1, MMP2, MSH2, NDRG1, NFYA, NFYB, NFYC, NLRC4, PCBP4, PCNA, PERP, PIDD1, PLK3, PMAIP1, PML, PMS2, POU4F1, POU4F2, PPM1J, PPP1R13B, PRDM1, PRKAB1, PRMT1, PTEN, PYCARD, RB1, RCHY1, RGCC, RNF144B, RPS27L, RRM2B, S100A2, SCN3B, SERPINB5, SERPINE1, SESN1, SFN, SH2D1A, SMARCA4, SNAI2, SP1, SPP1, STEAP3, TADA2B, TAF9, TAP1, TFDP1, TGFA, TIGAR, TNFRSF10A, TNFRSF10B, TNFRSF10C, TNFRSF10D, TP53, TP53BP2, TP53I3, TP53INP1, TP63, TP73, TRIAP1, TRRAP, TSC2, TYRP1, VCAN, VDR, ZNF385A
Column: pone.0114491.s009.xlsx-Table_S7-Gene
Caption: mechanism accounts for p53 dysfunction, we evaluated a list of direct p53 target genes (**Table S7**)  List of p53 direct target genes. A list of p53 direct target genes were derived from the Pathway Interaction Database (PID).(XLSX)  Click here for additional data file

Genes (9): ASPM, BIRC5, BLM, CDCA2, NEK1, NEK9, PIF1, RECQL4, SKA3
Column: pone.0114491.s015.pdf-0-Gene
Caption: the Kolmogorov-Smirnov test, F test, and t-test with R version 3.0.2 (Figure 6 and **Table S13**)  Statistical tests. Results of statistical tests (the Kolmogorov-Smirnov test, F test, and t-test) for mitosis and DNA helicase genes are shown.(PDF)  Click here for additional data file

Genes (28): ANK3, ANKRA2, ANO1, ASNS, C6, CALCOCO2, CCDC148, CCDC17, CLEC2D, CROT, DNAH6, EFHC2, FAS, KLHDC1, LRRC49, MAX, NEK1, NEK9, PGR, POLK, SLC23A1, SPATA18, TRANK1, TTC8, VWA3A, WDR49, YLPM1, ZFYVE16
Column: pone.0114491.s012.pdf-0-Gene_Symbol
Caption: differences in expression levels between ST1 and ST2 at an FDR (BH) of <0.1 (**Tables S10**)  Probes which showed higher expression in ST1. Forty-four probes (33 genes) are listed. Gene symbols, Agilent probe ID, and genomic positions of the probes were showed in Gene Symbol, Probe ID, and GenomicCoordinates columns, respectively. N.A. means not available.(PDF)  Click here for additional data file

Genes (35): ALG3, APLN, ASPM, BIRC5, BLM, BOP1, CDCA2, CLDN6, CSTF2, E2F2, E2F3, FANCD2, GMNN, GNAS, H2AX, KANK4, LSM3, MANF, MRS2, NDUFA1, NUDT1, PIF1, POC1A, PSRC1, RECQL4, RMND5A, SKA3, SLC39A7, SMG5, SOX2, TCF19, TRAIP, TUSC2, UBE2T, YWHAG
Column: pone.0114491.s013.pdf-0-Gene_Symbol
Caption: levels between ST1 and ST2 at an FDR (BH) of <0.1 (Tables S10 and **S11**)  Probes which showed lower expression in ST1. Forty-five probes (37 genes) are listed. Gene symbols, Agilent probe ID, and genomic positions of the probes were showed in Gene Symbol, Probe ID, and GenomicCoordinates columns, respectively. N.A. means not available.(PDF)  Click here for additional data file

Paper: PMC4252108
